Paper: PMC11229740
Gene lists read by software from the paper's tables and supplementary files (Rummagene). Names were converted to human gene symbols, whatever the organism studied; row order is not kept.

Column: TEMI_A_2372344_SM1778.docx-0-Gene_name
Genes (9): NUP133 NPM1 KPNA2 NOP58 DDX21 NOP56 KPNB1 NUP153 NUP93
